Source: Rummagene, which extracts columns of genes from supplementary tables. Genes are given as human symbols even where the study used another organism, and not in the table's order.

Genes (10): TAF13, FAM204A, C9orf72, EIF5B, PIK3R2, SGSM3, RPS4X, NKX3-1, MINDY3, SSB
Column: btad281.nxml--Gene_name
Caption: genes, either as cancer biomarkers (of prognosis) or as cancer-related in the literature (see **Table 2**)  Top 10 shifted genes (the most shifted ones) in prostate cancerC9orf72PIK3R2TAF13MINDY3EIF5BSSBSGSM3NKX3-1RPS4XFAM204A

Paper: PMC10172038
